Paper: PMC4587925
Source: Rummagene, which extracts columns of genes from supplementary tables. Genes are given as human symbols even where the study used another organism, and not in the table's order.

Column: pone.0138929.s006.docx-0-Table_S5
Caption: high degree of significant negative bivariate correlation between the expression of NR3C1 and MT-CO1 (**S5 Table**)  Non-Parametric Bivariate Correlation (Spearman’s rho) between the expression of the mitochondrial gene and the expression of CRHR1, CRHR2 and NR3C1 hormonal receptors of the HPA axis.(DOCX)  Click here for additional data file
Genes (16): CRHR1, CRHR2, MT-ATP6, MT-ATP8, MT-CO1, MT-CO2, MT-CO3, MT-CYB, MT-ND1, MT-ND2, MT-ND3, MT-ND4, MT-ND4L, MT-ND5, MT-ND6, NR3C1

Column: pone.0138929.s003.docx-0-Table_S2; pone.0138929.s002.docx-0-Table_S1
Caption: the high (rho > |0.4|) and significant (p < 0.01) bivariate correlation between samples (**S2 Table**)  Non-Parametric Bivariate Correlation (Spearman’s rho) between the expression of mitochondrial genes.(DOCX)  Click here for additional data file
Genes (13): MT-ATP6, MT-ATP8, MT-CO1, MT-CO2, MT-CO3, MT-CYB, MT-ND1, MT-ND2, MT-ND3, MT-ND4, MT-ND4L, MT-ND5, MT-ND6
